Source: Rummagene, which extracts columns of genes from supplementary tables. Genes are given as human symbols even where the study used another organism, and not in the table's order.

Genes (1588): ABCB11, ABCC1, ABCC11, ABCC3, ABCF1, ABCF2, ABHD12, ABITRAM, ABL2, ACBD4, ACE, ACKR5, ACSL4, ACTA1, ACYP1, ADAMTS1, ADAMTSL3, ADAMTSL4, ADCY6, ADCYAP1, ADGRG6, ADM, AEBP2, AGPAT2, AGTR1, AHNAK, AIMP1, AK8, AKAP14, AKAP6, ALDH4A1, ALDOA, ALOX15B, ALOXE3, ALS2, ALS2CL, AMBP, AMELX, AMOTL1, AMOTL2, ANAPC7, ANK1, ANKAR, ANKRD13B, ANKRD33, ANXA1, ANXA7, AOAH, AOC2, AP4S1, AP5Z1, API5, APOA1, APOL1, AQP8, ARC, ARHGAP30, ARHGAP4, ARHGAP45, ARHGEF10L, ARHGEF3, ARHGEF7, ARK2N, ARL13B, ARL17A, ARL17B, ARL5B, ARL9, ARR3, ARRDC3, ARRDC4, ASB6, ASB7, ASCC3, ASL, ASMT, ASPH, ASTE1, ASXL1, ATAD2B, ATE1, ATG10, ATG101, ATG14, ATM, ATN1, ATP1A1, ATP1B1, ATP5MC3, ATP6V1E2, ATP8A2, ATXN7, ATXN7L1, AVPR2, B4GALNT1, B4GALT2, BACE1, BBS7, BCAR1, BCL10, BCL2L11, BCL9L, BCLAF3, BEND4, BEX5, BHLHA9, BICD2, BID, BIRC7, BLID, BLTP1, BLZF1, BMP2, BMP2K, BPIFA3, BPIFB1, BPIFB4, BRCC3, BRD1, BROX, BRPF1, BRSK2, BSG, BTBD19, BTBD7, C10orf71, C10orf95, C14orf180, C15orf40, C17orf78, C1S, C1orf162, C20orf141, C21orf91, C2CD2L, C2orf66, C3, C3orf18, C4orf46, C8orf34, C8orf48, CA1, CA8, CAB39L, CABLES1, CACNA1C, CACNB1, CACNG6, CADM3, CADM4, CADPS2, CALCR, CALM1, CAMK2B, CAMTA2, CAPN12, CAPN3, CAPNS2, CAPSL, CAPZA1, CARNS1, CASP14, CASP4, CBLC, CCDC116, CCDC178, CCDC181, CCDC28A, CCDC62, CCDC77, CCL18, CCL20, CCL26, CCN1, CCN2, CCN4, CCN5, CCNT2, CCSAP, CD164, CD1B, CD1E, CD209, CD24, CD52, CD74, CD84, CD86, CDC14A, CDC42, CDC42EP3, CDC42SE2, CDC7, CDH3, CDH7, CDHR5, CDK10, CDK11B, CDK17, CDK18, CDKN2D, CDS1, CDV3, CDX4, CEACAM1, CEACAM18, CENPQ, CEP128, CEP89, CES1, CFAP20DC, CFAP251, CFAP52, CFAP61, CFAP77, CFAP97D1, CGGBP1, CH25H, CHAC1, CHAT, CHD2, CHD5, CHM, CIBAR2, CIDEA, CILK1, CIMIP4, CITED2, CIZ1, CLASP1, CLCN6, CLDN2, CLDN22, CLEC12B, CLEC4M, CLEC7A, CLNK, CLU, CMIP, CMKLR1, CMTM2, CMTM3, CMTM5, CNEP1R1, CNGA1, CNGB1, CNNM1, CNOT4, CNR1, CNST, CNTRL, COASY, COBLL1, COG5, COL11A2, COL16A1, COL25A1, COL4A4, COL4A5, COL5A3, COL8A1, COLEC11, COLQ, CORO6, CORT, CPA2, CPEB3, CPEB4, CPED1, CPLX3, CPT1B, CREBBP, CREBL2, CREBRF, CREBZF, CRELD2, CRHR1, CRHR2, CRYBB1, CRYGD, CRYL1, CSF2RA, CSGALNACT2, CSH2, CSNK1G1, CSNK1G3, CSRNP1, CSTPP1, CTNND1, CTRC, CTSA, CTSE, CUL7, CUL9, CUX2, CUZD1, CXADR, CXCL1, CXCL12, CXCL2, CXCL3, CXCR3, CXCR6, CYB561D1, CYB5A, CYP11B1, CYP1B1, CYP4F8, CYP7B1, DACT1, DAOA, DBI, DBX1, DCAF4, DCAF7, DCAF8L1, DCUN1D3, DCUN1D4, DDAH1, DDC, DDI2, DDO, DDRGK1, DDX17, DDX27, DDX31, DDX52, DEGS1, DEK, DENND1C, DERL3, DGKH, DGLUCY, DHDH, DIDO1, DIO1, DIP2A, DIPK2A, DMBT1, DMRTA1, DMTF1, DMTN, DNAJB12, DNAJB14, DNAJC27, DNASE1L3, DNASE2B, DNMT1, DOK2, DPH6, DPP8, DRC11, DRD5, DSEL, DST, DTX3L, DUSP1, E2F7, ECEL1, EED, EEF1AKMT3, EGFR, EGR1, EGR2, EGR3, EID3, EIF5A2, ELK4, ELL2, ELN, ELSPBP1, EME2, EML2, ENC1, ENTPD3, EOLA1, EPB41, EPB41L5, EPC1, EPM2AIP1, ERAP1, ERCC2, ERCC6, ERN2, ESM1, ESR2, ESRRG, ETS1, ETV1, ETV3, EVI2A, EWSR1, EXOC3L2, EXOC6B, EXOC7, EXOC8, EYA4, F2, F7, FAAH, FABP4, FABP5, FAM133B, FAM151B, FAM167A, FAM170A, FAM241A, FAM25A, FAM25C, FAM3A, FAM90A7, FAM90A9, FAM91A1, FASTKD3, FAT2, FBF1, FBLN2, FBXO15, FBXO25, FBXO30, FBXO32, FBXW8, FCAR, FCER1G, FCMR, FEM1B, FER1L5, FERMT3, FETUB, FEZF1, FFAR1, FGD1, FGF13, FGF17, FGF8, FGFR1OP2, FGFR3, FGFRL1, FHIP2A, FICD, FIGN, FKBP2, FKBP6, FLRT3, FLYWCH1, FMOD, FNDC3B, FOS, FOSL1, FOXA1, FOXA2, FOXE3, FOXI2, FOXJ3, FOXP1, FOXP3, FRMD6, FST, FTCD, FTHL17, FUT1, FXYD2, FXYD3, FXYD6, FYRD1, G6PC1, GABPB1, GABRA1, GABRB2, GADD45A, GADD45G, GALE, GALNT4, GAR1, GAREM1, GBP1, GCNT1, GDA, GDAP2, GDPD3, GEMIN6, GFRA4, GFRAL, GGN, GHRHR, GHRL, GIMAP6, GJB1, GLRA1, GLRX, GLTPD2, GMPR2, GNA13, GNAS, GNL1, GNRH1, GOLM2, GOLPH3L, GORAB, GPATCH2L, GPER1, GPR19, GPR68, GPR75, GPRC5C, GPS2, GPSM1, GRIK2, GRM3, GSTA1, GSTA2, GSTZ1, GTF2H2C_2, GTF2IRD1, GTSF1L, GUCA1B, GUCA1C, GYG2, GYPB, H1-2, H1-4, H2AC11, H2AC12, H2AC19, H2AC21, H2AC4, H2AC6, H2BC1, H2BC11, H2BC13, H2BC17, H2BC18, H2BC5, H3-4, H3C12, H3C15, H3C2, H3C3, H3C4, H3C6, H3C7, H3C8, H4C11, H4C12, H4C15, H4C2, H4C5, H4C8, HAPLN4, HAPSTR1, HASPIN, HAUS2, HAVCR1, HBS1L, HCN1, HDAC9, HECA, HEMK2, HEPACAM2, HEPN1, HFE, HHATL, HINFP, HINT3, HIP1, HMGA2, HMOX1, HNF4A, HNMT, HNRNPA3, HNRNPF, HOPX, HOXC4, HOXD1, HPR, HPS1, HPS4, HPSE, HPX, HRH2, HSD11B1, HSD17B8, HSH2D, HSPA12A, HSPA2, HSPA6, HTR3A, HYAL1, HYCC2, HYDIN, ICAM4, ID2, IER2, IER3, IFI6, IFNLR1, IFT27, IGF1, IGFALS, IGFN1, IGSF11, IKZF3, IL12A, IL17A, IL17B, IL17RC, IL17RE, IL1R2, IL1RAP, IL20RB, IL26, IL32, ILDR2, IMPA1, INCA1, ING1, ING3, INPP5D, INPP5K, INSM1, INTS2, INTS6, IQCF5, IQSEC1, IRAG1, IRF5, IRS2, ISLR, ISM2, ITGAM, ITGB1, ITGB1BP1, JMJD6, JUN, JUP, KALRN, KBTBD13, KCNAB1, KCNB1, KCNIP4, KCNJ1, KCNJ10, KCNJ13, KCNJ16, KCNJ3, KCNJ8, KCNK17, KCNK3, KCNK9, KCNMB3, KCNQ4, KCNQ5, KCTD16, KDM3A, KHDC1L, KHK, KIAA0319, KIAA0825, KIF2B, KIF5B, KIF9, KITLG, KLF10, KLF11, KLF2, KLF5, KLF6, KLF8, KLHL11, KLHL2, KLHL31, KLHL33, KLK8, KMT2C, KMT5B, KRAS, KRT10, KRT31, KRT32, KRT36, KRT71, KRTAP10-12, KRTAP10-9, KRTAP12-1, KRTAP19-2, KRTAP21-2, KRTAP3-1, KRTAP4-4, KRTAP5-7, KRTAP6-2, L1CAM, L3MBTL1, LAMP2, LAT2, LATS2, LCE3B, LCE3C, LCN12, LCOR, LCP2, LDB1, LDB3, LDHB, LEPR, LGALS8, LGALS9, LGI1, LGMN, LHB, LHFPL5, LILRA1, LILRA2, LILRA5, LILRB1, LIN7C, LIPT1, LITAF, LMBR1L, LMF1, LMO7, LNX2, LPA, LPAR1, LPAR4, LPAR5, LPAR6, LPIN2, LRATD2, LRRC10, LRRC14B, LRRC46, LRRC58, LRRC69, LRRC8B, LRRIQ1, LRWD1, LSMEM2, LSP1, LSR, LSS, LTB4R2, LTBP2, LUC7L3, LYPD6B, LYSMD2, LYSMD3, LYZL4, MADCAM1, MADD, MAFG, MAFK, MAGEA2, MAGEB1, MAGOH, MAL, MAL2, MANEAL, MAOA, MAP2K3, MAP4, MAP7D3, MAPKAP1, MASP2, MATK, MBD2, MBD3L1, MBD4, MBD6, MBNL1, MBNL2, MBOAT7, MBTD1, MC2R, MCL1, MDM4, MECOM, MECP2, MED12, MED23, MED26, MED8, MEF2A, MEF2B, MEGF11, MEIG1, MEN1, METTL18, METTL21A, METTL21C, MFSD2A, MFSD2B, MGAT1, MGAT4B, MGAT5B, MGRN1, MINDY1, MKI67, MKS1, MLC1, MMP13, MOB1A, MOB1B, MOG, MOGAT2, MON1A, MORC1, MORN4, MPIG6B, MPP7, MRPL34, MRPL43, MRPL58, MRPS18C, MRPS33, MRTO4, MS4A12, MS4A7, MSH5, MSL1, MT1X, MTCL1, MTFR2, MTRF1L, MTSS1, MTX3, MUC1, MUC12, MUC4, MUC7, MVB12A, MX1, MYBL1, MYBPC1, MYEOV, MYH2, MYO18A, MYO1G, MYO3B, MYO7A, MYRF, MYSM1, N4BP2L2, NAA30, NABP1, NAIF1, NALCN, NAMPT, NBPF15, NBR1, NCF4, NCKAP5, NCOA4, NCR1, NDRG4, NDST3, NECTIN1, NEDD1, NEDD9, NEIL2, NET1, NEUROD1, NEUROD2, NF2, NFASC, NFKB2, NFKBIA, NFKBIZ, NFX1, NGDN, NHLH1, NIBAN2, NKX1-2, NKX3-1, NLGN4X, NLGN4Y, NLRX1, NMRAL1, NNMT, NOC3L, NOCT, NOG, NOL9, NOS1AP, NOS3, NPC1L1, NPFF, NPHS2, NPIPB3, NPR3, NPRL3, NR2C1, NR2F2, NRBP2, NRDE2, NREP, NRG1, NRP1, NRP2, NSMF, NT5C2, NT5E, NUP98, NUTM2G, NYAP1, OAS1, OC90, OCIAD1, ODAPH, OGFOD1, OMP, OPN1MW2, OPN4, OPRM1, OR10G2, OR11H12, OR2B2, OR2F1, OR2T12, OR6N1, OR7A10, OR7G1, OR8B12, OR8H2, OR9Q1, OSCAR, OSMR, OTUD3, OTUD4, OXGR1, P2RY6, P3H2, P4HTM, PABPC1L, PAIP2, PANK1, PAOX, PAPPA, PAQR5, PARN, PARVG, PATZ1, PAX3, PCDH7, PCDH9, PCDHA11, PCDHAC2, PCDHB5, PCDHGB5, PCDHGC3, PCK1, PCLO, PCSK1, PDE10A, PDE11A, PDE1A, PDE1B, PDE2A, PDE4B, PDE4DIP, PDGFA, PDLIM5, PDP1, PDZD2, PEAK1, PEBP4, PECAM1, PEG3, PELI3, PF4V1, PFDN4, PFKM, PGA3, PGBD5, PHETA1, PHGDH, PHLDB2, PIGQ, PIH1D2, PKD1L1, PLA2G2E, PLA2G4C, PLA2G6, PLAT, PLCB1, PLCE1, PLCXD2, PLD5, PLEC, PLEKHG4, PLEKHG5, PLEKHM1, PLEKHN1, PLG, PLGLB1, PLSCR4, PML, PNMA5, PNPLA5, PODN, PODXL, POLDIP3, POLR1C, POMK, POTEB, POTEH, POU5F1, POU6F2, PPAN, PPARG, PPFIA4, PPIE, PPP1R14D, PPP1R15B, PPP2R1A, PPP2R2B, PPP2R5D, PPP3R1, PPP4R2, PQBP1, PRAMEF12, PRAMEF7, PRDM10, PRDM14, PRDM2, PRDM6, PRELID3A, PRELP, PRG4, PRH1, PRH2, PRICKLE1, PRICKLE4, PRKAR1B, PRKCZ, PRKD2, PROK2, PRR18, PRR20B, PRR5L, PRSS3, PRSS54, PRX, PRY2, PTAR1, PTCH2, PTCHD1, PTGER1, PTP4A2, PTPN2, PTPRC, PTPRO, PXMP4, PYROXD1, QKI, RAB28, RAB8B, RABGGTB, RABL2A, RAD51, RANBP6, RAP2C, RAPGEF6, RARA, RARB, RARRES2, RASD1, RASGRF1, RASSF9, RBAK, RBCK1, RBM12B, RBM15, RBM33, RBM34, RBM48, RBM7, RBPJL, RC3H1, RCAN3, RCHY1, RCOR3, RDH13, RECQL5, RELL1, REM1, REST, RFC5, RFPL4A, RGCC, RGMB, RGPD2, RGPD6, RGS3, RHOB, RIF1, RILPL1, RIMOC1, RIN1, RINL, RIOK2, RLN2, RMC1, RNF14, RNF182, RNF2, RNF213, RNF24, RNF6, RO60, RORC, RP2, RPA4, RPGR, RPL23, RPL26, RPL32, RPL34, RPL36A, RPL38, RPL6, RPL9, RPLP0, RPP30, RPS15A, RPS7, RRAGB, RRH, RRM2B, RSPH10B2, RSPO4, RSRP1, RTEL1, RTKN, RTL9, RUFY1, RUNX1, S100A12, S100A14, S100A3, S1PR3, S1PR5, SAMD15, SAR1B, SATL1, SAV1, SCGB3A1, SCN3A, SCN8A, SCO2, SDE2, SEC22C, SEC24B, SELENOS, SENP8, SERPINA1, SERPINB13, SERPINB7, SERPINB8, SERPINI1, SERTAD1, SERTAD4, SESN2, SETD9, SETX, SFI1, SFN, SFT2D2, SGCE, SGIP1, SGK1, SGK2, SGPP1, SH2B3, SH2D2A, SH2D3C, SH2D6, SHC1, SHH, SHISAL1, SHMT2, SHROOM1, SIAH1, SIGLEC10, SIGLEC15, SIGLEC6, SIL1, SIX4, SKA2, SKP1, SLAMF1, SLC12A2, SLC12A6, SLC13A1, SLC13A2, SLC15A2, SLC15A3, SLC16A14, SLC17A3, SLC1A2, SLC22A5, SLC22A6, SLC23A3, SLC25A38, SLC25A51, SLC25A52, SLC30A1, SLC30A7, SLC34A2, SLC35A2, SLC35B3, SLC35G2, SLC36A3, SLC37A4, SLC38A2, SLC38A6, SLC39A7, SLC41A3, SLC44A4, SLC45A1, SLC47A2, SLC4A11, SLC5A1, SLC66A1, SLC6A11, SLC6A6, SLC75A1, SLC7A11, SLC7A6, SLCO2A1, SLFNL1, SLITRK5, SMAD7, SMIM12, SMPD3, SNAI1, SNAI2, SNAPC1, SNRNP48, SNX1, SNX18, SNX32, SOCS3, SOCS4, SON, SORBS1, SORBS2, SOX12, SOX6, SP140, SPAG11B, SPAG16, SPAM1, SPANXB1, SPATA25, SPATA31G1, SPATC1L, SPDYA, SPDYE5, SPECC1L, SPINK14, SPINK7, SPMIP3, SPMIP6, SPMIP9, SPNS1, SPNS3, SPOCK1, SPOPL, SPRED2, SPRR4, SPTLC1, SRRM2, SRRM4, SRRM5, SRSF10, SRSF11, SSC5D, SSH1, SSTR3, SSTR5, ST14, ST7, STAR, STAU2, STEAP3, STK17B, STK31, STK32A, STK35, STK4, STMN1, STON1, STRC, STXBP1, SUCO, SULF2, SULT1C3, SUMF2, SUN5, SUOX, SUPT20H, SWSAP1, SWT1, SYDE1, SYNCRIP, SYNE2, SYNPO, SYNPO2, SYT3, SYTL2, TAC1, TAC4, TACC2, TACSTD2, TAF13, TAF1C, TAF5L, TAF6, TAF9, TAFA2, TAFA3, TAGAP, TAPBP, TARDBP, TAS1R1, TAS2R1, TAS2R14, TAS2R40, TASL, TBC1D13, TBC1D5, TBX18, TBX19, TBXAS1, TCAP, TCEANC, TCF12, TCF20, TCF23, TCF7L2, TCOF1, TCP11L2, TEKTIP1, TENT2, TEPSIN, TEX11, TEX29, TF, TFB2M, TFG, TFPI, TFPI2, TGOLN2, THAP1, THSD1, THUMPD1, TIMM8A, TINAG, TIPARP, TJAP1, TJP2, TKTL1, TLR1, TM4SF4, TMBIM6, TMC7, TMCC2, TMEM128, TMEM150C, TMEM178A, TMEM217, TMEM268, TMEM51, TMEM64, TMEM72, TMEM82, TMOD4, TMPO, TMPRSS11B, TMPRSS4, TMTC4, TNFRSF25, TNFSF12-TNFSF13, TNFSF13, TNFSF4, TNK2, TNN, TNNT1, TNNT2, TNRC6B, TNRC6C, TOM1, TOR1AIP2, TP53BP1, TP53INP2, TPH1, TPM1, TPM3, TRA2A, TRAPPC10, TRAPPC2, TRAPPC6B, TRAT1, TRIB3, TRIM2, TRIM23, TRIM34, TRIM54, TRMT10B, TSBP1, TSC2, TSHR, TSHZ2, TSLIG2, TSPAN1, TTC13, TTC39A, TTC8, TTI2, TTLL11, TTLL6, TTN, TTPAL, TWSG1, TXLNA, TXLNG, TXNDC5, TXNIP, TYW2, U2AF1L4, UBALD2, UBE2D2, UBE2V1, UBL3, UBL7, UCP3, UFM1, UGT1A8, UHMK1, ULK2, UNC79, UNC93A, UPF2, UPK3A, UQCRB, USE1, USP12, USP20, USP9Y, VASH2, VASN, VGLL4, VIRMA, VN1R4, VPS13B, VPS16, VPS26A, VPS50, VRK2, WASL, WDFY3, WDR25, WDR81, WFDC11, WFDC12, WNT1, WTIP, WWOX, WWTR1, XIRP1, XPO7, YJU2B, YKT6, YRDC, YTHDF3, YWHAZ, YY1AP1, ZBED11, ZBP1, ZBTB10, ZBTB14, ZBTB16, ZBTB2, ZBTB24, ZBTB41, ZBTB44, ZC3H12A, ZC3H3, ZC3H7A, ZC3HAV1, ZC4H2, ZCCHC12, ZDHHC20, ZFP36, ZFTRAF1, ZG16, ZGLP1, ZIC2, ZIM2, ZMAT5, ZMYM3, ZMYM5, ZMYND11, ZNF100, ZNF117, ZNF121, ZNF124, ZNF134, ZNF135, ZNF136, ZNF14, ZNF142, ZNF16, ZNF169, ZNF180, ZNF182, ZNF185, ZNF20, ZNF226, ZNF256, ZNF263, ZNF267, ZNF280C, ZNF286A, ZNF296, ZNF3, ZNF304, ZNF329, ZNF34, ZNF347, ZNF365, ZNF367, ZNF383, ZNF394, ZNF415, ZNF416, ZNF418, ZNF430, ZNF433, ZNF445, ZNF460, ZNF473, ZNF480, ZNF484, ZNF493, ZNF530, ZNF568, ZNF569, ZNF580, ZNF586, ZNF594, ZNF595, ZNF608, ZNF622, ZNF639, ZNF641, ZNF655, ZNF660, ZNF664, ZNF667, ZNF674, ZNF675, ZNF680, ZNF681, ZNF682, ZNF708, ZNF721, ZNF736, ZNF747, ZNF764, ZNF770, ZNF776, ZNF780A, ZNF79, ZNF8, ZNF804A, ZNF844, ZNF85, ZNF90, ZNF98, ZPBP2, ZPLD1, ZRANB2, ZSCAN12, ZSCAN2, ZXDB, ZXDC, ZYG11A
Column: mmc4.xls-EV71_vs_Mock_up-Unnamed_9
Caption: Supplementary data 4Supplementary Table 4

Genes (2261): AAAS, AAGAB, AARS1, AARSD1, AATF, ABCB6, ABCB7, ABCC9, ABCD3, ABCE1, ABCG1, ABHD15, ABHD16A, ABHD17A, ABHD4, ABRAXAS1, ACAA1, ACAA2, ACAD10, ACAD11, ACAD9, ACAN, ACAT1, ACBD5, ACHE, ACOT1, ACOT2, ACSL3, ACSL6, ACTA2, ACTMAP, ACTN1, ACTR10, ACTR3B, ACTR6, ACY3, ADAM12, ADAM23, ADAR, ADCY4, ADCY6, ADGRA3, ADGRL2, ADH6, ADK, ADNP, ADPGK, ADRA1A, AFG1L, AFG3L2, AGAP3, AGPAT2, AGPAT4, AGXT, AHCYL1, AIFM1, AIFM2, AIP, AK5, AKAP1, AKAP4, AKAP8, AKR1A1, AKR7L, ALDH18A1, ALDH1L2, ALDH2, ALDH9A1, ALDOC, ALG3, ALKBH1, ALKBH8, ALOX15, ALOX5, ALS2, AMER3, AMFR, AMPD2, AMZ2, ANAPC5, ANG, ANK1, ANKMY2, ANKRD13C, ANKRD36B, ANLN, ANO10, ANO8, ANXA6, ANXA7, AP1AR, AP1B1, AP1S1, AP2A1, AP2B1, AP2M1, AP3B1, AP3S2, APAF1, APBB2, APCDD1L, APEH, APEX1, APH1A, APLP2, APMAP, APOBEC2, APOL1, APP, APPBP2, APPL2, APTX, ARCN1, ARF3, ARFGAP3, ARFIP2, ARG2, ARHGAP10, ARHGAP29, ARHGAP9, ARHGDIG, ARHGEF1, ARHGEF26, ARHGEF3, ARHGEF39, ARHGEF6, ARHGEF7, ARIH1, ARL5A, ARL6IP4, ARMC8, ARMC9, ARMCX5, ARNT, ARRB1, ARRB2, ARSA, ARSG, ASB12, ASB13, ASB3, ASB9, ASCC3, ASF1B, ASL, ASMTL, ASNS, ASPH, ASPHD1, ASPHD2, ASXL3, ATAD2, ATAD3A, ATAD3B, ATF4, ATF6, ATG4B, ATL1, ATL2, ATOH8, ATP11B, ATP1A3, ATP2A1, ATP2A2, ATP5F1A, ATP5MC2, ATP6AP1, ATP6AP2, ATP6V0B, ATP6V1B2, ATP6V1E1, ATP6V1H, ATP8A1, ATRAID, ATXN10, ATXN2, ATXN2L, ATXN3, AUNIP, AUP1, AURKA, AURKAIP1, AURKB, AVEN, AXDND1, AZIN1, BAALC, BACH1, BAG4, BAHCC1, BAIAP2, BANF1, BANF2, BAP1, BARX1, BAZ2B, BBS2, BBS4, BBX, BCAM, BCAP31, BCAR3, BCAS4, BCKDHA, BCL7B, BCL7C, BCLAF1, BCR, BCS1L, BDNF, BHLHE40, BICD2, BIN1, BIRC5, BLCAP, BLMH, BLOC1S1, BMAL2, BMI1, BMP8B, BMPR1A, BORCS5, BORCS8-MEF2B, BPIFA2, BRCA1, BRF2, BRINP2, BRMS1, BSG, BTBD10, BTLA, BTN3A2, BTN3A3, BUB1, BUB1B, BUD13, BYSL, BZW2, C11orf91, C12orf43, C16orf89, C17orf58, C19orf12, C19orf73, C1GALT1C1, C1orf159, C1orf94, C20orf96, C21orf58, C2CD4A, C2CD5, C2orf72, C5orf34, C5orf58, C6orf136, C9orf72, C9orf78, CA10, CABP7, CABYR, CACNB2, CACNG5, CACNG6, CADM1, CALCRL, CALM3, CALR, CALU, CAMK1, CAMK2B, CAMK2G, CAMKK2, CAMKMT, CAMSAP1, CAMSAP2, CAND1, CANX, CAPN10, CAPN7, CAPNS1, CARD16, CARHSP1, CARNMT1, CASP6, CAST, CASTOR1, CASZ1, CAT, CAVIN2, CBX2, CBY1, CCDC120, CCDC126, CCDC137, CCDC169, CCDC18, CCDC3, CCDC43, CCDC8, CCDC83, CCL21, CCL25, CCM2L, CCNB1, CCNC, CCND3, CCNDBP1, CCNG1, CCNI, CCNY, CCR10, CCR9, CCT3, CCT6A, CCT7, CCT8, CD19, CD248, CD2BP2, CD82, CD8A, CD99, CDC42BPB, CDC42EP4, CDC45, CDC5L, CDCA2, CDCA7, CDCA8, CDCP1, CDH11, CDH13, CDH2, CDHR1, CDIN1, CDIP1, CDK1, CDK13, CDK2, CDK5, CDK5RAP2, CDK8, CDKN1A, CDKN2A, CDKN2B, CDKN2C, CDKN3, CDR2, CDS2, CEACAM6, CEMIP2, CEP170, CEP19, CEP55, CEP57, CEP68, CERS5, CHAF1B, CHCHD4, CHCHD5, CHD1L, CHD3, CHERP, CHFR, CHKA, CHMP2A, CHORDC1, CHRNA1, CHRNA9, CHRNB1, CHRND, CIAO1, CIAPIN1, CILP2, CIMAP1D, CKAP4, CKAP5, CKM, CLCC1, CLCN2, CLCN4, CLEC12A, CLHC1, CLK2, CLN6, CLPTM1L, CLTA, CLTC, CMBL, CMTM1, CMTM3, CNIH2, CNN2, CNN3, CNOT10, CNST, COBL, COG4, COG5, COL13A1, COL14A1, COL26A1, COL4A1, COL5A2, COL6A1, COL9A3, COMMD9, COP1, COPB1, COPB2, COPE, COPS3, COPS4, COPS7B, COPS8, CORO1A, CORO1C, CORO7, CPA4, CPLANE1, CPM, CPNE1, CPNE2, CPNE5, CPOX, CPSF4, CPT2, CRABP2, CRACD, CRB3, CRELD1, CRHBP, CRISPLD1, CRK, CRMP1, CROT, CRTAP, CRY1, CRYZ, CSDC2, CSDE1, CSE1L, CSNK1E, CST3, CSTF1, CSTF3, CTAG2, CTBP1, CTBP2, CTDNEP1, CTNNA1, CTNNAL1, CTNNBIP1, CTNS, CTPS1, CTR9, CTSA, CTSD, CTSH, CTSK, CTSS, CTSZ, CUEDC2, CUL2, CWC27, CWF19L1, CWF19L2, CXCR1, CXCR2, CXCR4, CXXC5, CYBA, CYS1, CYSRT1, DAAM1, DAG1, DAP3, DAPK1, DAPL1, DARS2, DAXX, DAZAP2, DAZL, DBNDD2, DBNL, DBP, DCAF11, DCAF12, DCAF5, DCAF6, DCLRE1A, DCN, DCT, DCTN2, DDA1, DDB1, DDHD2, DDIT4L, DDX1, DDX10, DDX19A, DDX19B, DDX20, DDX23, DDX24, DDX41, DDX5, DDX50, DDX52, DDX54, DERL3, DES, DGAT2, DGKA, DGLUCY, DHCR7, DHH, DHODH, DHX29, DHX30, DHX32, DHX35, DHX36, DHX9, DIABLO, DIXDC1, DKK1, DKK3, DLAT, DLG1, DLGAP4, DLK2, DMAC2, DMTF1, DMWD, DMXL1, DNAJA3, DNAJB2, DNAJC10, DNAJC13, DNAJC7, DNMT3B, DNPEP, DOCK9, DOK6, DPF1, DPH2, DPH7, DPM3, DPY19L1, DPYSL4, DRAXIN, DRD1, DSN1, DTL, DTNA, DUSP6, DUT, DVL2, DYM, DYSF, DZIP3, E2F4, E2F5, EARS2, ECHDC3, ECHS1, ECI1, ECI2, ECM1, ECPAS, ECSIT, ECT2, EDDM3B, EDEM2, EDEM3, EDN3, EDNRA, EEF1A2, EEF1D, EEF2, EEF2KMT, EEIG1, EFNA1, EFNA4, EFTUD2, EGLN2, EGLN3, EHBP1, EHD4, EHHADH, EHMT1, EIF2AK1, EIF2AK2, EIF2B1, EIF2S3, EIF3A, EIF3CL, EIF3E, EIF3G, EIF3L, EIF4A3, EIF4EBP1, EIF4G2, EIPR1, ELAC2, ELFN1, ELOVL1, ELOVL5, ELOVL6, ELP1, ELP2, EMC10, EMC6, EME1, EMILIN3, ENAH, ENO3, ENPP1, ENSA, ENTR1, EOLA1, EPB41L3, EPDR1, EPHA1, EPHA6, EPN1, EPS8L2, ERCC5, ERG28, ERGIC2, ERGIC3, ERI3, ERLIN1, ERP29, ESYT2, ETFA, ETFB, ETFDH, ETNK2, ETS1, ETS2, EVL, EVPLL, EXD1, EXOC1, EXOC5, EXT1, EZH2, F13B, F3, FADS1, FAM107B, FAM111A, FAM120A, FAM124A, FAM131B, FAM13A, FAM186B, FAM216A, FAM43B, FAM89B, FAN1, FANCA, FANCG, FANCI, FAR2, FARSA, FASLG, FASTKD2, FASTKD4, FAXC, FBXL6, FBXO25, FBXO33, FBXO36, FBXO5, FBXO7, FBXO9, FBXW4, FCGR2C, FCRL2, FDFT1, FDPS, FECH, FEV, FGFR1, FGFR1OP2, FGGY, FHL2, FHOD1, FIBCD1, FIG4, FIP1L1, FITM1, FKBP1B, FKBP8, FKTN, FLOT1, FLOT2, FMNL2, FMNL3, FN1, FN3KRP, FNDC1, FNDC4, FNIP2, FNTA, FOXN4, FOXRED1, FRMD3, FRYL, FSCN3, FSD1, FTSJ1, FTSJ3, FUBP1, FUBP3, FUT6, FXYD3, FYN, FZD4, FZD6, FZD9, G3BP1, G6PC3, GABRA5, GAL3ST1, GALK1, GALNT11, GALNT12, GALNT18, GALNT2, GALNT7, GARIN1B, GART, GATD3, GATM, GBE1, GCLC, GDAP1, GDE1, GDI1, GDI2, GDPD2, GEMIN7, GET1, GET4, GFI1, GFM2, GFPT1, GFPT2, GGA1, GGA3, GGPS1, GH1, GHDC, GHITM, GID8, GIGYF2, GINS3, GIPC1, GIPR, GJA5, GLB1, GLI1, GLT8D1, GMPR2, GMPS, GNAI3, GNAL, GNAS, GNB1, GNB2, GNG7, GNL2, GNL3, GNPDA1, GNS, GOLGA5, GON4L, GORASP2, GOT1, GOT2, GP1BA, GPAA1, GPAT4, GPATCH4, GPBP1, GPBP1L1, GPC4, GPHRA, GPN1, GPR137, GPR162, GPR17, GPR176, GPR20, GPR26, GPR3, GPR37L1, GPRC6A, GPSM2, GPX1, GRAMD2B, GRAP2, GRID1, GRIK2, GRIN3A, GRK3, GRM4, GSK3A, GSR, GSS, GSTM1, GSTM4, GSTZ1, GSX1, GTF2I, GTF2IRD1, GTF3C3, GTPBP3, GTPBP4, GUCA2A, GUK1, GXYLT1, GYPC, H1-10, H6PD, HACE1, HACL2, HADHB, HAGH, HAGHL, HAT1, HAUS4, HAX1, HBQ1, HCFC1R1, HCRT, HDAC1, HDAC2, HDAC5, HDAC8, HECTD1, HERC4, HERPUD2, HEXB, HEY1, HEY2, HIBADH, HILPDA, HLA-A, HLA-C, HLTF, HMBOX1, HMBS, HMG20A, HMGCL, HMGCR, HMGCS1, HMMR, HNRNPA2B1, HNRNPC, HNRNPF, HNRNPH1, HNRNPLL, HNRNPM, HNRNPR, HNRNPU, HOMER2, HOMER3, HOPX, HOXA10, HOXA9, HOXC8, HP1BP3, HPCA, HRCT1, HRH3, HS3ST4, HSD17B4, HSD17B7, HSDL1, HSDL2, HSF4, HSP90AB1, HSP90B1, HSPA4, HSPA4L, HSPA8, HSPA9, HSPB1, HSPB8, HSPB9, HSPH1, HTATSF1, HTR3D, HTT, IARS1, IARS2, ICAM3, ICE1, IDH1, IDH2, IFI27, IFNAR2, IFNGR1, IFT122, IFT46, IFT80, IGF2BP3, IGFALS, IGFBP6, IGFL3, IGSF9, IKBIP, IL10RB, IL13RA1, IL17RA, IL1RN, IL5RA, ILK, IMMT, IMPA2, IMPG2, INF2, ING4, INSIG1, INTS1, INTS12, INTS7, INTU, INVS, IP6K2, IPO5, IPO9, IPPK, IQCC, IQCF6, IRF2, IRF2BP2, IRF3, IRF9, IRGM, ISCU, ISOC2, ISY1, ITGA6, ITGAV, ITM2C, ITPA, JAK1, JAKMIP1, JMJD8, JRK, JSRP1, KARS1, KAT2B, KAT5, KAZALD1, KCNAB3, KCNE5, KCNF1, KCNJ1, KCNK15, KCNK17, KCNK2, KCNMA1, KCNMB3, KCNN3, KCNT2, KCTD20, KCTD3, KCTD6, KDELR1, KDM1A, KDM1B, KDM5B, KHDRBS1, KIAA0586, KIAA1191, KIAA1217, KIAA2013, KIF20A, KIF2A, KIF2C, KIFAP3, KIFC1, KISS1R, KL, KLF1, KLHDC3, KLHDC4, KLHL12, KLHL27, KLHL40, KLHL41, KLK1, KLK2, KLRC4, KMT5B, KPNA1, KPNA5, KPNB1, KRCC1, KREMEN2, KRIT1, KRT13, KRT18, KRTAP10-2, KRTAP4-7, KRTAP4-9, KTN1, KYAT1, KYAT3, L3MBTL1, LAMA4, LAMC1, LAMP1, LAPTM4B, LARP7, LAYN, LBR, LBX1, LCE6A, LCTL, LDAH, LDHA, LDHB, LDHC, LDLRAP1, LEMD2, LEO1, LETM1, LETMD1, LGALS12, LGALS4, LGI2, LGTN, LHFPL6, LIG4, LILRA4, LILRB5, LIMS1, LIPT1, LMCD1, LMO2, LOC728392, LONP1, LOXL2, LPCAT3, LRBA, LRIF1, LRIG1, LRIG3, LRP11, LRP8, LRRC10B, LRRC34, LRRC3B, LRRC47, LRRCC1, LRRFIP1, LTAP1, LTK, LTV1, LUC7L2, LURAP1L, LY6E, LYRM1, MACIR, MACROD1, MACROH2A1, MAEA, MAF1, MAGEA10, MAGEA6, MAGEB4, MAGEE1, MALT1, MAMSTR, MAN2B2, MANBAL, MANEAL, MAP2K2, MAP2K5, MAP3K4, MAP4, MAP4K4, MAP9, MAPK3, MAPK4, MAPK6, MAPK8IP2, MAPKAP1, MAPKAPK3, MAPT, MARCKS, MARK2, MARK3, MARVELD1, MAST3, MAX, MAZ, MBD3, MCCC1, MCCD1, MCM3, MCM5, MCM6, MCM8, MCMBP, MCRS1, MCU, MDGA1, MDH2, MDK, ME1, MECR, MED22, MEDAG, MEGF10, MEIS2, MELK, MEMO1, MEPCE, MEST, METTL1, METTL13, METTL26, METTL6, MFAP1, MFAP3L, MFGE8, MFSD1, MGAT3, MGMT, MGST1, MIA3, MICU1, MIEF2, MIF, MINDY1, MIPEP, MKNK2, MLF2, MLH1, MLLT11, MLST8, MMAB, MMP11, MMP19, MMS19, MMS22L, MNMIP1, MOCS2, MORC4, MORF4L2, MOSPD3, MOV10L1, MPDU1, MPIG6B, MPND, MPPE1, MPZL2, MPZL3, MRE11, MRFAP1, MRNIP, MRO, MRPL1, MRPL24, MRPL28, MRPL45, MRPS12, MRPS16, MRPS18B, MRPS27, MRS2, MS4A8, MSANTD4, MSC, MSI2, MSL2, MSL3, MSLN, MSMO1, MSRB3, MSTN, MTA3, MTARC1, MTCL2, MTERF2, MTERF4, MTF2, MTFP1, MTFR1L, MTHFD1, MTHFD2, MTIF2, MTMR14, MTMR2, MTMR4, MTREX, MVK, MXRA7, MYADM, MYADML2, MYL1, MYL4, MYL6B, MYL9, MYLK, MYO1D, MYO1E, MYO6, MYOM1, MYOZ3, NAA40, NAE1, NAGA, NAPA, NARF, NASP, NAT9, NBN, NBPF1, NBPF14, NCAN, NCAPD2, NCAPG, NCAPG2, NCAPH, NCDN, NCEH1, NCK2, NCLN, NCOA1, NCS1, NCSTN, NDC1, NDC80, NDRG3, NDST2, NDUFA10, NDUFS1, NDUFV1, NECAP1, NECTIN3, NEDD1, NEDD4L, NEIL3, NEK3, NEK9, NELFCD, NELL2, NEMP2, NET1, NEU1, NEURL1B, NFATC4, NFIB, NFKBIB, NFX1, NHEJ1, NHERF2, NIF3L1, NIPA2, NIT2, NKAIN4, NKAP, NKIRAS2, NKX2-5, NLE1, NLRP9, NMD3, NME3, NME6, NME7, NNAT, NOC2L, NOD1, NOL10, NOL11, NOMO1, NOMO3, NONO, NOP14, NOP53, NOS3, NOSIP, NOXA1, NPAS2, NPLOC4, NPRL2, NPTN, NR2C2, NR2F2, NR4A3, NRBP1, NRDC, NRIP1, NRN1, NRSN2, NSF, NSFL1C, NSUN5, NT5DC2, NTF3, NTHL1, NTMT1, NUBP1, NUBP2, NUCLEOLIN, NUDCD1, NUDT10, NUDT17, NUDT6, NUDT7, NUDT9, NUF2, NUP133, NUP205, NUP210, NUP85, NUP93, NUP98, NUPR1, NUTM2D, NXPE1, OAS3, OAT, OBSL1, OCA2, ODF2, OGA, OGDH, OGFOD2, OLA1, OLFM2, OLFML2B, OLR1, OOSP2, OPA1, OPRM1, OPTN, OR1J4, OR2C3, OR4A16, OR51G2, OR51T1, OR7E24, OR7G2, OR8H3, ORC3, OS9, OSBPL11, OSBPL2, OSBPL3, OSBPL9, OTUD6A, P2RX5, P2RY11, P3H1, P4HA1, P4HA2, P4HB, PAAF1, PABPC1, PACC1, PACS2, PACSIN2, PAFAH1B3, PAIP1, PAM, PANK1, PAPOLG, PARK7, PARP1, PARP2, PARP3, PARP6, PARP9, PBX1, PBX3, PCBD1, PCCB, PCDH12, PCDHA5, PCGF3, PCMTD2, PCP4, PCYOX1, PCYT1B, PDCD4, PDCD6IP, PDE3B, PDE7A, PDHA1, PDHB, PDHX, PDIA4, PDIA6, PDK1, PDLIM3, PDLIM4, PDLIM7, PDP2, PDS5A, PEDS1-UBE2V1, PELP1, PEMT, PEPD, PEX1, PEX19, PEX2, PEX7, PFKM, PGD, PGGHG, PGM1, PGM2, PHETA1, PHF1, PHF10, PHF20, PHF23, PHF6, PHLDB2, PHLDB3, PHYHIP, PI4K2B, PI4KA, PI4KB, PIANP, PIAS1, PIAS3, PICALM, PIDD1, PIGC, PIGN, PIGV, PIH1D1, PIK3C2G, PIK3C3, PIK3CA, PIK3R3, PILRA, PILRB, PIP4K2C, PIP5K1A, PKD1, PKIA, PKIG, PKM, PKN2, PLA2G15, PLA2G3, PLAC8, PLBD1, PLCL2, PLD2, PLEKHA5, PLEKHJ1, PLEKHO1, PLIN3, PLK1, PLLP, PLOD1, PLOD3, PLPBP, PLPP2, PLPP7, PLTP, PLXND1, PMEPA1, PMF1, PNISR, PNLIPRP1, PNP, PNPLA8, POC1B, POC5, POF1B, POFUT4, POGK, POGLUT3, POLA1, POLDIP2, POLI, POLQ, POLR1E, POLR2H, POLR2I, POLR2J3, POLR3B, POLR3H, POM121C, POM121L12, POMGNT1, POT1, PPARD, PPCS, PPFIA3, PPID, PPIL2, PPIL4, PPM1F, PPME1, PPOX, PPP1CA, PPP1R16B, PPP1R18, PPP1R21, PPP1R3F, PPP1R8, PPP2R1B, PPP2R2A, PPP2R2D, PPP2R3A, PPP2R3B, PPP2R5A, PPP2R5B, PPP4R3A, PPP5C, PPP6R3, PPT1, PPT2, PRAC1, PRAMEF20, PRCP, PRDX1, PRDX3, PREPL, PRH2, PRICKLE1, PRIM1, PRKAB1, PRKACB, PRKD2, PRKDC, PRKRA, PRMT1, PRMT2IP, PRMT3, PROM1, PROP1, PROS1, PRP4K, PRPF31, PRPF4, PRPF6, PRPF8, PRPS2, PRR29, PRR4, PRR5-ARHGAP8, PRRT4, PRSS3, PRUNE1, PRXL2B, PSAP, PSG6, PSMA4, PSMC3, PSMC4, PSMD13, PSMD2, PSMD3, PSMD4, PSMD5, PSMF1, PSRC1, PTAFR, PTBP1, PTCD1, PTDSS1, PTDSS2, PTGDS, PTGR1, PTK6, PTP4A3, PTPN12, PTPN13, PTPN6, PTPN7, PTPRO, PUDP, PUF60, PUM1, PURG, PUS3, PVALB, PWP2, PXMP2, PYCR1, PYGM, R3HCC1, RAB24, RAB26, RAB34, RAB3GAP1, RAB3GAP2, RAB42, RAB4B, RAB7A, RAB8A, RABAC1, RABEP1, RABEPK, RABL2B, RABL6, RAD51AP1, RADX, RAF1, RALB, RALGAPB, RALY, RANGAP1, RASA4, RASGEF1B, RASGRF2, RASGRP1, RASL12, RASSF10, RASSF2, RASSF5, RAVER2, RB1, RBM12, RBM23, RBM24, RBM26, RBM28, RBM38, RBMX, RBPJ, RBPMS, RCC1L, RECQL, RECQL4, REEP1, REEP4, REEP6, REG3G, REN, REPIN1, RETREG2, REV1, REX1BD, RFC1, RFC2, RFC4, RFTN1, RFWD3, RFXANK, RGS10, RGS12, RHBDD2, RHOC, RIOK1, RIPPLY1, RMND1, RMP64, RNASE4, RNASEL, RNF121, RNF13, RNF145, RNF146, RNF170, RNF180, RNF185, RNF187, RNF19B, RNF208, RNF26, RNF34, RNF38, RNF40, ROCK1, ROR2, RPA1, RPIA, RPL17, RPL28, RPL8, RPN1, RPN2, RPP25L, RPRML, RPS6KB1, RPS6KC1, RPSA, RPUSD1, RPUSD3, RPUSD4, RRAS, RRAS2, RRM1, RRM2B, RRP1B, RRP7A, RRP8, RTCA, RTF2, RTL5, RTL8A, RTN1, RTN2, RTN3, RTN4, RUVBL1, RUVBL2, RWDD2A, RYK, S1PR2, SAA1, SACK1D, SACK1H, SACM1L, SAE1, SAFB, SAFB2, SAMD1, SAMD14, SAP130, SART3, SAXO6, SBNO1, SC5D, SCAF1, SCAF8, SCAMP3, SCARA5, SCARB1, SCARF2, SCCPDH, SCFD1, SCML1, SCN2B, SCN7A, SCN9A, SCO1, SCP2, SCPEP1, SCRIB, SCRN2, SCX, SCYL1, SDC2, SDF4, SDSL, SEC13, SEC23IP, SEC24D, SEC63, SECISBP2, SEMA3A, SEMA3E, SEMA4B, SEMA6B, SENP2, SERPINB6, SERPINF1, SESN1, SESTD1, SETD3, SETDB2, SEZ6L2, SF1, SF3B1, SF3B2, SF3B3, SFTPA1, SGCA, SH2D5, SHB, SHC2, SHC3, SHF, SHLD2, SHMT1, SHMT2, SHOX2, SHROOM3, SHTN1, SIGLEC6, SIGLEC9, SIGMAR1, SINHCAF, SIRAL1, SKIC3, SKIC8, SLA2, SLC11A2, SLC12A4, SLC13A3, SLC15A4, SLC16A10, SLC16A2, SLC1A5, SLC20A1, SLC22A10, SLC22A6, SLC24A2, SLC25A11, SLC25A17, SLC25A20, SLC25A23, SLC26A6, SLC29A1, SLC29A4, SLC2A3, SLC2A4, SLC2A6, SLC31A2, SLC35E3, SLC35H1, SLC37A3, SLC38A1, SLC38A9, SLC39A3, SLC39A6, SLC3A2, SLC50A1, SLC67A1, SLC68A1, SLC6A15, SLC6A9, SLC7A7, SLC8A3, SLC9A7, SLCO1A2, SLCO1C1, SLCO4A1, SLITRK2, SLITRK6, SLN, SLPI, SMAD6, SMAP2, SMARCA1, SMARCA4, SMARCA5, SMARCB1, SMARCC1, SMARCC2, SMARCD3, SMG7, SMG9, SMOX, SMPD1, SMPD2, SMURF2, SMYD5, SNED1, SNRNP70, SNRPN, SNTB1, SNX1, SNX14, SNX15, SNX21, SNX25, SNX5, SNX6, SOAT2, SOHLH1, SORBS1, SOX21, SPAG4, SPAG7, SPAG9, SPATA20, SPATA7, SPATS1, SPATS2L, SPECC1, SPG11, SPG21, SPG7, SPIC, SPIDR, SPP1, SPRR2G, SPRY2, SPSB3, SPTAN1, SRCIN1, SRD5A3, SRP54, SRPK3, SRPRA, SRPX, SRRM3, SRSF1, SRSF4, SSBP3, SSR2, SSRP1, ST18, ST7, STAM, STAMBP, STARD10, STARD3, STARD7, STAT2, STAU1, STAU2, STEEP1, STIL, STK26, STK39, STK40, STOM, STOML2, STT3A, STT3B, STX10, STX3, STX4, STX6, STYXL1, SUGCT, SUMF1, SUN1, SUPT16H, SUPT3H, SV2A, SYCE2, SYNC, SYNCRIP, SYNGR1, SYNGR4, SYPL1, SYT15, SYT9, SYTL5, SZT2, TAB2, TACO1, TACR1, TADA1, TAF1L, TAF5, TAGLN2, TAOK2, TARS1, TASOR, TAX1BP3, TBC1D10B, TBC1D22A, TBC1D31, TBC1D7, TBC1D9B, TBK1, TBL2, TBX5, TBXA2R, TCEA1, TCERG1, TCF12, TCF7, TCFL5, TCOF1, TCP1, TDG, TEAD2, TEAD3, TEAD4, TEC, TECPR1, TECR, TEDC1, TEN1, TENT4B, TEP1, TERB2, TEX10, TEX9, TGFB1, TGIF1, THAP4, THBS3, THEM6, THEMIS2, THNSL1, THOC1, THOC2, THOP1, THYN1, TIAL1, TIMD4, TIMELESS, TIMM17B, TIMM50, TIMP2, TLCD3B, TLE2, TLL2, TLR6, TM2D1, TM7SF2, TM7SF3, TM9SF2, TMCC1, TMED1, TMED3, TMEFF1, TMEM106B, TMEM11, TMEM120B, TMEM121, TMEM135, TMEM202, TMEM204, TMEM205, TMEM222, TMEM242, TMEM245, TMEM248, TMEM255A, TMEM259, TMEM278, TMEM38A, TMEM39B, TMEM43, TMEM53, TMEM9, TMEM91, TMLHE, TMPRSS9, TMTC1, TMX2, TNC, TNFAIP1, TNFRSF10A, TNFRSF1A, TNFSF14, TNK1, TNNC2, TOE1, TOM1, TOMM34, TOMM40, TOP1, TOP1MT, TOP2B, TOP3A, TOPBP1, TOR1AIP1, TOR2A, TOR3A, TP53, TP53I3, TP73, TPGS2, TPI1, TPP2, TPPP3, TRABD2A, TRAF3, TRAF3IP2, TRAK2, TRAP1, TRAPPC1, TRAPPC11, TRAPPC4, TRAPPC8, TRIL, TRIM21, TRIM28, TRIM65, TRIM7, TRIP12, TRIT1, TRMT1L, TRMT6, TRMT9B, TRMU, TROAP, TSC22D1, TSEN54, TSG101, TSLIG3A, TSPAN14, TSPAN3, TSPAN4, TSPAN5, TSPO, TSR2, TTC19, TTC7B, TTC8, TTF1, TTF2, TTLL5, TUBB8, TUBGCP4, TULP3, TXN2, TXNDC11, TXNRD2, TXNRD3, U2SURP, UBA2, UBAC1, UBE2E3, UBE2G2, UBE2I, UBE2J2, UBE2O, UBE2R2, UBE4B, UBIAD1, UBR3, UBXN6, UCKL1, UGDH, UGP2, UMPS, UNC5A, UPF2, UPRT, UQCRC1, URB2, URI1, URM1, USF2, USO1, USP1, USP10, USP13, USP14, USP15, USP16, USP19, USP25, USP3, USP31, USP33, USP34, USP38, USP46, USP5, USP50, USP9X, UTP14A, UTP20, VAC14, VAMP7, VARS1, VARS2, VCL, VCP, VEPH1, VEZT, VGLL2, VKORC1, VMO1, VPS16, VPS33B, VPS35, VPS36, VPS37A, VPS52, VSIR, VWA5A, WARS1, WASF1, WASHC2C, WASHC4, WDHD1, WDR1, WDR11, WDR12, WDR18, WDR3, WDR44, WDR46, WDR75, WDR77, WDR86, WIPI2, WNT5A, WRNIP1, WSB1, XAGE1A, XPNPEP1, XPO1, XPO5, XRCC1, XRCC5, XRCC6, XRN2, XYLT1, YARS1, YBX3, YES1, YME1L1, YPEL1, YTHDC2, YWHAE, YWHAZ, ZBED2, ZBED5, ZBTB32, ZBTB42, ZC3H18, ZC3HC1, ZCCHC17, ZDHHC16, ZDHHC5, ZDHHC7, ZER1, ZFAND1, ZFHX4, ZFP37, ZFP57, ZFP90, ZFPL1, ZFPM1, ZFYVE16, ZFYVE28, ZGPAT, ZMAT2, ZMYM4, ZMYND15, ZNF12, ZNF132, ZNF146, ZNF148, ZNF181, ZNF184, ZNF287, ZNF345, ZNF385A, ZNF474, ZNF526, ZNF540, ZNF555, ZNF557, ZNF573, ZNF575, ZNF576, ZNF578, ZNF644, ZNF688, ZNF707, ZNF775, ZNF787, ZNF799, ZNF823, ZNF827, ZRANB3, ZSCAN20, ZWILCH, ZYX
Column: mmc4.xls-EV71_vs_Mock_down-Unnamed_9
Caption: Supplementary data 4Supplementary Table 4

Paper: PMC7092842 (part 1 of 2)
